Paper: PMC7750539
Source: Rummagene, which extracts columns of genes from supplementary tables. Genes are given as human symbols even where the study used another organism, and not in the table's order.

Column: Table_4.DOCX-0-Gene
Caption: a total of 19 edges; the interaction details are shown in Figure 13B and **Supplementary Table 4**  Click here for additional data file
Genes (12): BGN, COL10A1, COL1A2, CXCL12, FBN1, FN1, GAS1, MFAP5, POSTN, SFRP2, SPP1, THBS2

Column: fmed-07-584747.nxml--Gene
Caption: hub genes from the three DEG sets identified 11 hub genes (Figure 7 and **Table 2**)  Statistics of the 11 hub genes in the yellow moduleFN1COL1A1COL3A1COL1A2DCNBGNFBN1POSTNSPP1SPARCCXCL12
Genes (9): COL10A1, COMP, EPYC, GAS1, MFAP5, SFRP2, SFRP4, SPOCK1, THBS2

Column: fmed-07-584747.nxml--Genes
Caption: hub genes from the three DEG sets identified 11 hub genes (Figure 7 and **Table 2**)  Statistics of the 11 hub genes in the yellow moduleFN1COL1A1COL3A1COL1A2DCNBGNFBN1POSTNSPP1SPARCCXCL12
Genes (11): BGN, COL1A1, COL1A2, COL3A1, CXCL12, DCN, FBN1, FN1, POSTN, SPARC, SPP1

Column: Table_3.XLSX-Sheet1-Unnamed_13
Caption: based on thresholds of deltaBeta < -0.05 and adjP < 0.05; Figure 13A and **Supplementary Table 3**  Click here for additional data file
Genes (9): COL1A2, COMP, CXCL12, FBN1, GAS1, SFRP2, SFRP4, SPOCK1, THBS2

Column: Table_5.DOCX-0-mRNA
Caption: 26 miRNAs, and 10 mRNAs, with a total of 53 edges (Figure 13B and **Supplementary Table 5**)  Click here for additional data file
Genes (10): COL1A2, COL3A1, CXCL12, FBN1, FN1, GAS1, MFAP5, SFRP2, SPOCK1, THBS2
